Paper: PMC12848035
Gene lists read by software from the paper's tables and supplementary files (Rummagene). Names were converted to human gene symbols, whatever the organism studied; row order is not kept.

Column: 41419_2025_8331_MOESM3_ESM.docx-2-Gene
Genes (9): GAPDH, GLI1, GTF2I, HHIPL2, HNF1A, HNRNPC, PTCH1, SHH, TFAP2A
